Paper: PMC11536794
Source: Rummagene, which extracts columns of genes from supplementary tables. Genes are given as human symbols even where the study used another organism, and not in the table's order.

Column: 13040_2024_Article_395.nxml-Table_5-Gene
Genes (35): PDE4D NPAS3 RORA MAML2 TAFA5 CSMD2 PTPRD NAALADL2 NELL1 CTNNA3 MEIS2 DPP6 CNTNAP2 RBFOX1 CELF2 PCSK5 RYR2 TMEM132D CNTN4 CSMD1 NALF1 ADARB2 CDH13 MAGI2 NTM WWOX NRXN1 PTPRT MACROD2 LPP DLGAP1 GALNT18 CAMK1D FHIT MTUS2
